Paper: PMC12246767 (part 2 of 4)
Gene lists read by software from the paper's tables and supplementary files (Rummagene). Names were converted to human gene symbols, whatever the organism studied; row order is not kept.

Column: PMIC-25-e13977-s005.xlsx-GP-LEFT-R2-Unnamed_2
Genes (1644): INA LDHA TUBB3 NQO1 VPS28 ABHD10 LAMP2 AKR7L ME3 RAD23B NUDT21 TECTA ADPGK PTBP3 GALK1 RHOT1 RASA1 C1QBP COL6A3 STC2 ALDH6A1 NHEJ1 SORL1 ITGA7 YES1 H2AZ1 PPP2CB WDFY1 DDAH1 LAMA4 GAN ACO2 COX4I1 NNT EMC1 GMPPB ITIH1 AP2A2 MACROH2A1 SPRYD4 ACAP2 S100A11 SAR1A TGFBI NCBP1 PCCB TXNDC17 FBLN1 GLTP LMF1 FAM114A1 ENAH ATP6V1B2 DAGLB CRYZL1 GGA1 DDAH2 ATP6V1G1 HSP90B1 EFTUD2 HADHB AKAP12 TOMM34 RPS3A RABGGTB SEC13 JOSD2 PSMB5 CAB39L MDH1 PRKCSH PSMD8 CENPV CDH13 HBQ1 S100B PFN1 CTSV ADAM10 ABHD14B SCAMP2 ACSS3 ACTR1A EIF3M ALDH1L1 TMED9 SNRPB SLC26A5 NUP93 NAPRT SLC25A20 PALD1 GNA13 ACSL6 VCL CCT4 HNRNPA2B1 NPL RPS10 PRPS2 LPP STOML2 PGK1 MMUT CBR3 HM13 SLC25A11 ITGA10 GSTM3 SLC25A18 UACA CACUL1 LYPLA2 COASY SAE1 SOD1 CAMK1 MATR3 IDH3G PGM2L1 CMAS BCAP31 BROX BAG6 TXNL1 DERA TBCB SKP1 NXN EFL1 GUK1 ALDOC PCDH7 CYP51A1 CRIP2 NAA25 UBE2M S100A4 ILF2 DERL1 ELOVL1 TMCO1 RPS6KA3 FGB APOD GDA TNXB RAB2B AHSA1 RFC5 ITGAV HSPD1 PITPNA PNPLA6 PDIA6 IDI1 GDI1 PUF60 ITPR1 GYG1 SSR1 ACE ITGA3 MYH9 CAPG MYL6 GNB4 EMILIN2 RPS28 PNP USP4 GNB2 ACTR3 NIPSNAP1 HYOU1 ENPP2 IKBKB HSDL2 RCN1 COL14A1 AP2A1 CCT2 ANO10 KARS1 REXO2 LNPEP PCBD1 SNX5 ATP1B1 PLXNB2 F13A1 COPS7A TUBB TPM3 NLN NAGK DSTN SFXN5 SDHB DES ALDH4A1 CLEC12A TRMT112 STX16 PNPO PLS3 ADGRE5 CLSTN1 HMOX2 ALPL ITGAM IARS2 SEMA7A SORCS1 GMDS UGGT1 RNH1 KCNAB2 CPPED1 ASPG XPO1 PLIN3 BCAT1 EPHX1 COMMD1 CYFIP1 NT5C ALAD COMMD9 LYPLAL1 HSPBP1 PIP4P1 ITGA8 CDH1 WDR1 SCLY RO60 DNAH10 VASP MME CFL2 GSTP1 PSME2 PSMD13 CDO1 SEC31A PEA15 STAM NIBAN2 TWF2 COL22A1 SPAG9 ENPP1 CSTF2T HSPG2 BCL2L1 COPA CNPY2 UBE4B PC OCM GPM6B EZR SPTBN1 HRG HHATL ME2 ANXA5 FAM234A DNM1L BCAS2 BKGD PPID DAG1 TUBB4A DPP3 CLTA EIF2D PTGES2 ARSB DNAJB1 LRPAP1 LYPLA1 ILKAP SLC26A2 BAG5 CD109 SYNJ1 APEH SLC16A1 ACADS INTS7 CPN2 NDUFS7 F2 TRIM2 STXBP1 GANAB SGTA SIRT2 ITIH4 DST SEC23IP RPS9 MIF CD34 CA2 ITPR3 ADD3 MTARC2 SLC27A1 SLC25A10 CPTP CNTNAP1 AGO3 MYH14 UAP1 HADHA DYSF CDK5 TFRC GMPPA EPYC ATP5PO STARD10 ACO1 DLG2 CAPN1 COXFA4 LAMB2 PDPK1 TM9SF3 SLC12A6 PABPC1 SLC4A10 ZMPSTE24 SAMD9L POSTN SRPRB ARPC2 EPRS1 TUBGCP2 RARRES1 INSR CTSD UBE2K ENTPD1 BPNT2 CYC1 USP14 STAT6 KCNQ4 PDXP DPM3 HPRT1 COL4A1 XRCC5 JUP NDUFB5 SLC44A1 GSTK1 COX5A LRRC59 BGN SND1 CLYBL SUN2 TOMM70 ERO1A TRAPPC5 ELAC2 BCAM RPS3 SOST MTREX OSBPL1A RDX PON2 SLC5A3 GJB6 L1CAM PRXL2A UGT8 PGM1 NRBP1 VBP1 DSP CTSB RAB1B ARL6IP5 SLC25A5 PAK3 VPS26A F12 GCA GCN1 IRAG2 PSMC3 DBT S100A1 C8orf82 EHD1 GPAA1 CARS1 CIRBP PPA1 MTCH2 ATIC CALHM2 HK1 DHTKD1 SPTAN1 ASL CDC42 PPM1F FH RPRD1B PSMA4 KIF1B ATP5MK ENO2 MRPL12 PRRC1 NDUFA12 CNP ACACA VNN1 AMPD2 EEA1 ACOT9 EEF2 CYGB RRBP1 DYNLL2 AKT2 CA14 OCIAD1 POLDIP2 EHD3 HNRNPU COPS4 DNAJC13 GGT7 FOLR1 LRP1 FIS1 OXCT1 MMP9 PFKL HIP1 SCPEP1 NUP160 PGM5 SLC20A2 AMACR CANX BTD HSPA4L DPM1 YIPF2 OMD EPN3 GALNT2 PRPF19 NCAM1 SLC25A13 UCHL1 GARS1 NMRAL1 HSD17B2 PGAM1 FGGY MAPK3 COPB1 TREX1 AGT SEC23B THBS4 CA3 ELAVL1 DZIP3 OPLAH SNAP91 ASPH TMEM201 CCT3 OTUB1 NDRG2 MAN2B1 FHL1 TECTB PDIA3 CLIC1 NCLN PON3 IPO9 DYNLT1 VARS1 KTN1 ASPA HEXB TMBIM6 CORO1C DBN1 RHOA GID8 CD63 ERP44 YWHAE PTGR2 COL1A2 GOT1 APOE TNC CTBP1 LRRC57 ABHD11 FLNA PHB2 COL2A1 SNU13 PCYOX1L ALDOA QARS1 HNRNPH3 CLIP1 NIF3L1 DYNC1H1 NDUFV1 CDC42BPB ANXA3 PSMA1 EIF4H COMMD4 SLC12A2 FSCN1 GPD1L HNRNPR DMD MEMO1 POLR2A IMMT PTPN23 HNRNPAB EEF1A2 LPGAT1 ACSF3 PRDX6 DPYSL3 RPL6 IBA57 RAB35 NDUFB6 CS GNAS PDXK PSMC4 OGDH MAT2B CP PSMD12 NEFL C12orf57 RAB21 GLDC DBNL YWHAG SKIC3 CRYM SLC25A12 DPYSL2 TSPAN4 PPP2R2B AUH CSPG4 SFN ITGA2 CD14 DNAJC3 IDH1 NPR2 NCF2 ACLY ANK1 APOA2 CORO1B VSNL1 BDH1 TARS1 SLC4A1 GOSR2 SERPINF1 COL5A1 SELENOF KCTD8 LASP1 FARSB ATP5F1C CADM1 ATP1A2 ACAA2 COG5 SLC33A1 MTX2 ECHDC2 CYB5R3 CSAD MDH2 AIMP2 PSMB3 MYO1C PCCA KNG1 RUVBL1 AGL TPP2 NAPA ALCAM DHX15 OSGEP PSMG1 COX6A1 NUDCD1 ETFB CA13 CA1 HDLBP ACOX2 HSPA12B PALS2 MRPL39 PPFIA2 UBXN6 ESYT1 PPP1CB ALDH3A2 MSN RTRAF SH3BGRL3 PSMA7 ACAD8 ELMOD2 RSU1 NUCB1 GORASP2 LPCAT2 MVP PSMB1 UROD TMEM33 SLC25A22 PRKAR1A PTGDS GLG1 TSPAN15 IVD MLEC TRAPPC4 PUDP DCTN3 MAP1B VAT1L CRYL1 NDUFS1 TMED10 HDDC3 ERGIC1 ELMO1 CCT6A GALE ARID5B PCBP1 ACOX1 IQGAP2 KPNB1 CAND1 DNM2 HSPA4 GPC6 CUTA LAMA5 ERMP1 PHEX ISOC2 PSMD6 PRDX3 ATP2B4 PCYOX1 TRNT1 S100A13 FASN CTNNA2 SERPINB6 SURF4 UCHL5 ANXA4 PI4KA CACNA2D1 CHMP6 ISYNA1 CALR PSAT1 TMOD3 HEXA PSMD5 PSMB2 NUP155 COL6A2 IDH2 TIMM50 LMNA HSPA2 INPP4A PRPSAP1 ECHS1 COPS6 RCN3 CTNNB1 ENTPD2 MAPRE2 TGFB1I1 PAX4 PRKAG2 NUMA1 PMM2 TSLIG3B PARK7 STX12 NUP205 HSD17B4 ACADSB NPEPPS SFXN1 TIPRL HSPA9 THSD7A NANS CALB2 AKR1E2 CUL1 GTF2I NDUFAF7 MCCC1 PVALB PALS1 SCFD2 LMNB1 EPS15L1 NSDHL ATP2B2 MACF1 EML2 RAB10 PEF1 MPC1 HRAS SWAP70 ACAT2 COTL1 STAT1 DNAJB11 TLN1 UBXN1 MBP GSTO1 ERAP1 WASF2 ACADVL AGRN CLASP1 TUBA4A AK1 ETFA NSFL1C SCYL2 GTF3C3 EFHD2 VDAC2 PPP1CA NMRK1 ATP5F1B OGT ITGB5 PSME3 CPT2 SLC22A2 RACK1 TMED2 CNOT1 UGP2 RAB11A ECPAS CLIC4 CCT5 AP2S1 KPNA4 LARS1 HUWE1 TXNDC5 MTHFD1 SIRT5 NUDCD3 FABP3 PAFAH1B3 RUVBL2 SERPINF2 RPLP1 MAPRE3 HMOX1 EFR3A LDHB DERL3 ME1 HADH YWHAZ FLOT2 CDS2 PTPA MYG1 ACOT13 PYGL NCEH1 PSMB4 NDUFS8 LHPP APAF1 FAM151B ANPEP TOM1 BCAT2 VAPA PGM3 MAP1LC3A ACOT7 PANK4 FLNB VAC14 ANK2 HNRNPF NDUFA9 SERBP1 AIP ASH2L EXOC2 LTF DPY30 ABCD3 RPS6KA1 TMEM256 TPPP PSMD14 ARL3 NUBPL MVK BSG SNX6 PSMC5 NRCAM MTMR4 RPL13 SAMM50 PLD3 GCAT HMGCL MARS1 MAOA TCAF1 DNAAF5 TSPO CAT STAT3 FERMT2 PHPT1 PRMT1 AGPS IDE HSPB1 GSR MATN4 NCKAP1 APPL1 SLC1A3 ACSL4 PTRH2 SRPX RBP1 PTBP1 RHOC TSN AIFM1 SPARCL1 PDHX DDX5 CAPZA2 EGFR EIF3F VTA1 NFIX PITRM1 IFT20 ENO3 NUTF2 APP HTRA2 CD81 APMAP KCNJ10 APOOL ACTN4 FAHD2A RAC3 RAB4B L3HYPDH IDH3A LSS BPHL CUL5 APEX1 PREP AGPAT1 CTSA ATL3 DCTN5 ENPP4 GSTM1 ITGB3 TAPBP GNAI3 ALDH16A1 PLCD1 CDH2 MAN2C1 HNRNPD RAP1B ATP6V1H MCU TMX3 HNRNPL SCCPDH NID2 GCDH NPTN CEACAM16 SRI ITGA5 VWA1 LCMT1 ACAN CKAP4 PSMD7 DDX39B CTSC MAP2K2 ENPEP SDR39U1 PARP1 APOA1 AP1B1 TPD52L1 VWF TCTN3 ASPSCR1 AUP1 PLXNB1 CLASP2 RAB27B SYNE3 MSH2 LAMP1 COL1A1 PLOD2 MAPK15 IAH1 RANBP1 GRHPR PEPD RRM1 MAG MOG JAM3 RPS19 NDUFA13 NDUFB10 RAP1GDS1 APRT ADD1 SOD2 CFB CCAR2 COMT BLMH LZTR1 PTRHD1 IQGAP1 CAD CRYZ RCN2 AP1G1 MAPK14 EIF4A1 NDRG1 SNX12 HNRNPM TALDO1 CA12 LPCAT4 AKR1A1 GGH CNDP2 NIPSNAP2 ISOC1 GSTA4 MTCH1 ABHD12 SUCLA2 TOMM40 CNTN1 PTPRG SLC29A1 ATXN10 UQCRC1 NCDN MTR YWHAB PLTP CFD ARPC4 COPZ1 MRPL19 CUL3 SPAG7 PRDX5 SNRPD1 ADH5 C2 APOC3 HNRNPA1 UPF1 ACADM BLVRA SERPINA3 IGF2BP3 WASHC4 CKM GLS NDUFA10 FADD SPR PPP1R10 OAT POGLUT1 MAT2A SLC25A4 ADGRL2 GNA14 PIWIL2 RPS13 CHID1 STXBP6 HIBCH FBXO6 SERPINB1 SELENOI FKBP14 CYRIB FUCA1 EIF2S1 NQO2 HSD17B10 GRPEL1 TST GSN TTR HEATR5A CPOX ARAP1 GPD1 NPLOC4 RANBP2 ACTB RPN1 DPP4 DDB1 PFAS PSMD1 RPS12 HPX HACD3 TMX2 DNAJC10 ARL15 U2AF1 ENG ACAT1 MGST3 SACM1L LGALS1 HOOK3 COMMD8 TM9SF2 COPE KCTD12 DCTN1 CHAD CNRIP1 SF3B3 DNM1 LGI3 FLOT1 SRM RPL14 CKB PKM KHDRBS1 SNTB2 GRB2 NAPEPLD SEC23A HACL1 HEATR5B DSTYK STOM ABRACL PEX14 UQCRB LAMC1 CAPNS1 ALG9 HDHD2 PSMD11 ALDH7A1 QDPR STIM1 H2AC21 LDAH THYN1 AKT1 KHSRP EIF4E GBA1 EEF1E1 APOB ACTG1 CPM TXNRD1 PDGFRB AMPD3 ARF6 COPS5 USP5 CCDC90B LCP1 CLUH CLU AGPAT5 THOP1 ATP6AP2 OLA1 POLR2H PPIB H1-2 ACTN2 GLUL GNPDA2 NAGA CDK5RAP3 RPL7A SLC3A2 TKT STIP1 ATP6V0D1 PPT1 TMTC3 CTHRC1 NDUFA5 SERPING1 ITIH5 SCARB2 COL11A2 CPT1C PHB1 AK2 PYGM MYH10 RELL1 TRPM4 DIABLO LVRN DNPEP UFD1 SDHA RPL4 SCN7A GNAI1 TLN2 RPTOR LRBA HYI SH3GL2 RAB7A GALM UBA2 PTPRE IARS1 NME1 CSRP1 DOCK1 SNTA1 ITM2C LTA4H MAOB PSMA3 UBE2V2 GOSR1 CUTC GOLT1B WARS2 EPDR1 MECR C5 KIAA1217 DCPS TMED4 PGAM2 ITGB1 FAH PRKACB OGN TARDBP UBE2L3 P4HB SEPTIN7 TMT1A COL11A1 TBXAS1 SMARCC2 KYAT3 C8B SLC44A2 GAA UBR1 FLII GNB1L MYO1D PADI4 NPC1 FOLH1 TMEM14C EPB41L2 TUBB4B CEPT1 HTT PADI2 DLAT SVIL ANXA1 LETM1 GNPDA1 ABCA9 RAB6A CMBL XDH MYH11 COBLL1 NUDT5 MACROD1 MAP1A BIN1 ALDH18A1 TPR PLBD2 SNRPD3 GBE1 PHOSPHO1 MAP2K6 TSNAX SYPL1 MAN2A1 GSTZ1 CTPS2 UGGT2 ADAM23 NT5E CNN3 ACTR2 SELENBP1 TOM1L2 ENPP6 RPL7 ALDH2 CPT1A CALU ETF1 ITGA1 SEL1L GDI2 ATP5PD PPA2 SERPINH1 AMDHD2 PICALM ACADL SLC12A7 ACTBL2 AQR CAB39 NFASC TPD52 CRELD1 GATD3 ROCK1 MPZ ARHGDIA OSTC XPO5 TBCD PTGIS PRELP AK3 HINT2 COPS7B HEBP1 KLC4 PRDX2 ARCN1 PRPSAP2 CRADD CSTB SPTA1 LUM ITGA6 PSMB6 PTX3 OPTN ITIH3 ELOVL2 TUFM TKFC PYGB XPO7 NAAA NDUFS3 LAMA2 ERLIN2 PCBP2 DBI PLXNA1 A2M ANKFY1 STT3A HEBP2 MRC1 SORBS1 KIF13B CTNNA1 CRK SCRN3 NID1 VPS26C ATP6V0A1 CHDH SELENOO HDHD3 NINJ1 NISCH ACP6 UGDH SEC22B MTPN GC ITGB4 ARL1 KIF5B SF3B1 LAP3 GIPC2 CAPN2 USP7 DNAJC5 ABR INTS9 AEBP1 TMOD2 GPD2 PFKM ACTN1 CCDC194 TTC38 AP2M1 PLEC BCL2L13 RPS5 UQCRQ GPLD1 DGKA EEF1G BPIFA1 SLC1A5 LGALS3BP AOC3 ARF1 EMC2 ANKH NEO1 DECR1 PLCB4 HNMT PHGDH ARPC3 AHCY SYNCRIP GDAP1 SEC24A PLP1 PCNA ANGPTL1 ALDH9A1 NFYC PDPR RILPL2 KIF5C CDIPT TNPO3 SEPHS1 FMOD COLEC12 CD9 STRAP MAP2K1 RAB6B C3 G6PD RRAGA PSMD2 TAGLN2 HSPA12A NDUFS2 MRPL9 RPN2 WARS1 PTER ACY1 ANXA6 PSMC6 PSMA5 CFI TPI1 RALA PLS1 DHX9 NME2 SARS1 YWHAH SMCHD1 MFAP4 CREG1 INPP1 SOD3 AKR1B1 NDUFA11 CRKL FN3KRP ATP5PB GGACT ATP1B3 LMAN2 UBA6 HDGF MGLL GEMIN4 GFUS ARFRP1 FKBP3 CNN2 TUBA1B HYKK GDPD1 ATP6V1D TPBG DDOST DARS1 LONP1 FKBP2 PRDX1 PREPL RPS24 SEPTIN9 PYCR3 VPS35 PPL GNAI2 TPM1 VCP CASK CENPB TM9SF4 RRAGC COL12A1 HIBADH ASAH1 COPG1 PGP PAPSS1 VAT1 UFSP2 NHLRC2 UTRN ESD SCAMP4 SNRPB2 COLGALT2 SLC25A1 ABCC1 ACTC1 SSB PTK2 CLPTM1L ABAT ATP2A2 DPYSL5 SUCLG1 FYN POMGNT2 BPNT1 TIGAR LSM3 PTPRM DPYD GAS2 MRPL38 TARS3 CRMP1 IDH3B BID PSMA2 GFAP PSME1 DTD1 RNPEP VKORC1L1 TUBB2B MARVELD1 POR LAMB1 FBF1 ARMC1 TAGLN CAPZA1 PGD XPOT FUT8 EXOC8 UQCRC2 ALYREF ACAD10 SKIC8 MMAB SLC2A1 RPL10A DLG1 NIT2 TCP1 PFKP MSI2 FCSK SPARC S100A16 NCSTN ROCK2 EEF1B2 HERC4 MOGS SLC4A11 MAPK1 CNOT11 C11orf68 NLRX1 LMF2 TMOD1 GOT2 SGCD UQCRFS1 CARD19 SDCBP HGS ARHGAP1 SEC61A1 SMC3 XPNPEP1 ERP29 MOB1B MYLK SGCE ECI1 PGPEP1 TPM4 ATP6V1A SLC25A3 PTPRK STMN1 CALB1 CUL4B COPB2 SYNE2 CAPZB SLC12A4 FN1 NIT1 MRC2 TMEM245 MCAM BPGM STARD4 MYO6 ATP5F1A PIGK GNAQ SPTB CCT8 CLTC ATP2B1 MRPL10 MIA3 TOLLIP MPI BLVRB UBA1 CFAP91 ANKRD13A DCLK1 PDHB DPCD LANCL1 PTPN11 PLOD3 SUCLG2 HSPA6 SCRN2 RPS7 RAVER1 VPS11 EMILIN1 PGLS HIP1R

Column: PMIC-25-e13977-s005.xlsx-GP-LEFT-R3-Unnamed_2
Genes (1862): TTR AADAT DCTN3 TFRC ACTG1 UQCRQ PDHB PSMB2 UAP1L1 PRDX6 KARS1 LXN OTUB1 GLG1 TFG ARFIP1 TRAPPC5 SAE1 CARNMT1 STMN1 SPAG17 RPL13 TMOD3 PDE6D PITRM1 UFM1 ESD ATM LMAN2 SLC25A24 SLC3A2 PADI4 SRPX SORL1 STX8 SLC25A4 PTER APRT SYNCRIP PTBP1 COMMD10 NAPRT ACAN SAR1A ANXA5 UCHL1 AMDHD2 SRPRB PTPRS ARF6 PSEN2 FN1 GPM6B EGFR ANXA4 HYOU1 COL1A1 MAT2B SERPINE2 ALDOA IDH2 CLASP2 OPA3 CFAP410 HGS SLC27A1 GDA DAG1 NDUFS7 XDH MRPL17 BCL2L13 ACADSB WDR11 PCCB ACAT2 EPS15L1 SRC RECK MYH9 GRPEL1 SLCO1C1 HRAS CTBP1 DSTN ADD1 ANXA1 JUP RAB6B TXNDC17 APAF1 IVD PSME3 HIP1R ANO5 ITPA PSPC1 SNAP29 EPCAM C8orf82 MME SEPTIN8 RTRAF RAB5A CYC1 PTPRK KPNA6 MROH1 GORASP2 INA BID SQOR TGFBI NDUFB6 UROD TSPO TRIM23 H1-0 GSTZ1 AP2M1 MYO1C FBF1 RPL4 PICALM ATP6V0D1 CD9 TMEM33 TWF1 ARPC2 CAMLG PSMA4 ECHDC2 AKR1A1 KCTD12 PRPSAP1 CPOX CFAP20 HYKK MRPS2 CUTA TUBB3 EEF1D SNTA1 PSMA8 APOB HDLBP BCL2 RHOA ARL15 GOSR1 NDUFA5 SGCD ITGA10 POGLUT1 GGCT TMPPE LPCAT4 CEACAM16 PSMA6 DST MRPL9 MAPKAPK2 SSR1 POMGNT2 FLNB FXYD6 HTT UNC119B FERMT2 SOD1 ACADS ZDHHC21 PTPRA ALDH5A1 ADK STX12 PRDX4 CHMP7 RPS13 HSPB1 PRXL2B PVALB IDH1 BLVRA PRDX5 BBS5 SLC5A3 TARDBP CRKL STX16 PTPA HNRNPL GCA ALDH6A1 PSMC5 NCKAP1 UBXN6 AGT UBE2K GANAB CD81 STARD4 SORBS2 PPP3CA SERPINF1 WDR1 COMMD8 COL22A1 CLUH AIF1L HADH SLC30A9 VPS45 SLC25A13 EBP CLTC VWF ACTC1 TXNDC12 HSD17B4 ASAH1 AP2A2 FAM234A PEA15 PSMB10 ARL2 UGDH JAGN1 SLC4A1 ACTR3 SSB CDH1 VKORC1L1 LRP1 SNRPB PCBP2 ABCG5 LAMTOR1 GFAP COL6A3 ARL6IP5 ESYT1 APOA2 AKR7L MYO6 XPO1 LCP1 MYADM PPIH ANPEP CAPS CSRP1 DENND4C ALYREF ACE SEH1L AUH RAP2B SLC22A2 ATP6V0A1 CMAS ITGA8 CREG1 DOLPP1 HNRNPM CNTNAP1 HNRNPF ATG3 FMO5 L3HYPDH COX11 CTNNA1 TOLLIP LSM2 ACTBL2 SEC24D QPCTL NDUFB7 TMED2 LNPEP PTPRG IDH3B GAS2 TLN2 AKT2 KPNA4 FIS1 NIT1 EPDR1 ATL3 OCM COX6A1 TIMM50 FER1L6 ARF5 CLEC3B APP ALCAM PGM5 SMAD1 MRAS ADGRL2 PCBD1 ATAD3A NDUFB8 USP19 PUDP COMMD3 BPNT2 NXN TMCO1 CNOT1 AIFM1 ATP6V1D DHX9 CAPN1 BCKDHB MRPL10 MAG RPS5 FABP5 ANKRD29 QDPR HMOX1 YWHAZ FKBP8 ACTR2 EPYC CA4 G6PD SRA1 RPS24 KCNAB2 DYSF ALG5 PDXP FLNA THYN1 NANS MTX2 PHEX COMMD1 MOB1A GAK DLG2 POSTN ISOC2 PSMA1 IGF2R TECTB TPP2 GRB2 HMBS DIABLO CHID1 YKT6 MEPE BLMH SKIC8 CPT1A BPHL CYGB PFN2 COL4A2 SLC25A11 ITM2C OGDH SOD2 GNA13 RAB2B CA1 ALDH9A1 ECHDC3 PLP1 IARS1 SERPINB1 ALDH3A2 THEM6 BPNT1 SAMD9L ANO10 NCDN UBA6 USP8 XPO5 CRAT VPS26A MYG1 SIRT5 MAP1LC3A AEBP1 UBA1 BLVRB AKR1B1 CLDN11 UGGT1 COL18A1 HSP90AA1 ILF2 ATP6V1F KDSR NPLOC4 NDUFB10 MOB3A NOXA1 NNT PCYOX1 SNX12 YWHAG GOT2 SDF2 PIGN RPS19 RBP1 RAB1B SDCBP CRYL1 GNB4 MGLL CTHRC1 DBNL PSME1 P4HA1 ACAD10 COPS4 PPP1CB APOOL CYTH1 SPCS3 NFYB COL2A1 GSTM3 ENPP6 CYFIP1 HPRT1 RUSF1 CAD RAD50 ACTA1 MMP13 SYPL1 UPF1 CA3 AGRN VNN1 DYNC1H1 RAB43 FABP3 MYL6 ITPR3 ARL6IP1 PALS2 DYNLL2 ALOX5AP PSMC3 ERI3 RCC1 ATP2B1 POLR2E TENM3 COXFA4 RNF114 PLXNA1 PDCD6 APOE COX5A TAP1 ATG4B STC2 CLIC1 TCP1 LRRC57 HSPD1 WDR77 CPM LAP3 SUN2 MYLK AP2S1 VWA8 COPS3 GPNMB FN3K SH3GLB2 ATP5PB EFL1 SELENOI ENO2 NCAM1 TST IDH3G VPS35 CAPN2 PPP1R10 RPS23 SMARCC2 ARPC3 MSI2 PPP6C SERPINA3 LCMT1 UTRN OCIAD1 CACNA2D1 MAPK9 PITPNA RPL11 F9 SDHC ARL3 PIGS ITIH2 CSTB SIRT2 AK2 TPM1 KPNB1 EML2 HSPA2 CTSV TMOD2 PPL CNMD PRPS1L1 LAMTOR3 PEPD PTGDS SORCS1 MMAB KYAT1 NRCAM VPS25 AQP1 ARSA CNRIP1 DNAJC11 RAB31 UQCRB GSTP1 CNPY2 SRGN COMT PRPSAP2 LHPP REXO2 PSMD8 ATP6V1H ME3 COMMD9 IARS2 ANGEL2 VAT1L LUM RAP1B CAMK1 ETFA FDPS ELMOD2 EEA1 CORO1B CYB5R3 MON2 DDAH1 ITIH5 UQCR11 EMC7 MDH2 CARM1 RPS18 ROCK2 NCEH1 MAP2K2 APOA1 A2M IDH3A CCDC194 DYNC1LI1 TSLIG3B ERMP1 MPC2 BDH2 HM13 GPX7 HEXA PSMB7 CIRBP FBXO39 ECPAS TMEM254 BPGM FARSB PLCB4 RAP1GDS1 CCT3 NDUFB4 DCLK1 STOML2 ACADM C12orf57 HNRNPU SPRYD7 PCYOX1L GLA GPI SDF2L1 MYL1 SUCLG1 PCNA HSD17B12 RPL7 NDUFA11 OSBPL1A CCT8 AP1M1 NUDCD3 BCAP29 ALDH4A1 SORCS2 MRC2 PDGFRA SLC44A2 SNCB PSPH NDRG2 GATD3 SUGT1 CALR SEC24B ERAP1 RPL19 GDPD1 ITM2B HNRNPDL CHP1 CCS TMT1A IGFBP6 RPS12 ATG7 PROM2 RBP4 GUK1 UPP1 COX5B P4HB MPDU1 MCTS1 MAPK3 SEPTIN7 HOOK3 INPP1 SLC6A13 APOD GNAS SOST PGM2 LASP1 ENAH NID1 POLR2H RBM14 FECH ATP2A2 SEPHS1 ADD3 DHCR7 FAM3C YWHAB SLC26A5 HAGH LAMA1 RPL23 CRYM RNPEP IDE TRAPPC10 TAGLN2 INSR AP2A1 TM9SF4 RACK1 AGK CDC42 ARHGDIB RSU1 NIF3L1 ITGAV RAB27B HEXB ARL8A CHMP6 RIMOC1 HIBADH MACROD1 GNG2 OMD FYN TPM3 LTA4H PEF1 PSMD5 HNRNPA2B1 SSR4 MAOB PCDH1 SEC31A CRADD COMMD5 PRAF2 PTPN6 CYBC1 AASS S100B PSMD6 COPB1 OPLAH EFHD2 PAK3 STX7 SERPINB6 LYPLA2 SLC4A11 DERL1 TCEA1 FASTKD4 TTC38 CFD CNOT7 PSMA7 RABGGTA DYNLRB1 MRPL13 ALDH2 MTDH NCSTN FKBP9 KHDRBS1 ARSD GCAT CLDN19 GEMIN4 DECR1 SCAMP3 CLCC1 DPY30 LAMP1 TOMM40 SLC25A10 VWA1 NEK9 NPEPL1 GCN1 TIPRL HEBP2 TWF2 PPA1 SYNJ1 GOT1 DOCK1 DNAJC3 RHOC LDHA SCCPDH MIA3 UFD1 LANCL3 ACADL TSLIG1 SND1 PLIN3 MTCH2 RPS3A DYNLT1 DRG1 SNAP91 SLC25A5 ITIH3 ENO3 SERPINF2 UGGT2 SSR3 COL5A1 RRAGA GBA1 ACAT1 SNRPD3 HTRA2 FETUB UGT8 NIBAN2 RAB8B MYH14 ITGA1 NPY2R PSMA2 EMILIN2 GPX8 WDFY1 FRMD8 AK1 SCPEP1 DSP GLRX TOR3A TMED9 EHD1 FKBP7 NIT2 COL12A1 ANKFY1 PSMD7 HDDC3 FLII TRAPPC4 ACAD8 ACOX2 TMX4 MTREX AGPAT1 SPTB LPGAT1 TM9SF2 TMX3 S100A1 ASPA TMEM43 PTGIS FAM162A IBSP ZMPSTE24 MYO1D ACBD3 ELOVL1 PLLP TM9SF3 MAN2B1 PTRH2 ADSL MFAP4 TIGAR TPM4 TMEM245 MAD2L1 P4HA2 GNAI2 RPL7A TXNRD1 FGB NDUFA13 PPME1 UQCR10 ECI1 LMF2 HSPA12A CMBL LAMA2 RPL18 PABPC1 FMOD KTN1 CARHSP1 ATXN10 CSPG4 CPT2 ERP44 SRM ARL8B PI4KA DYNLT3 MPZ KCTD8 EEF1E1 PDIA3 ACSF3 CORO1C GFUS NAGK SPTBN1 CPNE1 AAMDC CCT5 TPK1 THBS4 STT3B ATP13A1 ERLIN1 NAGA CTPS2 ITPR1 PARP1 NEO1 GSS DERA HSPA4 SELENOF GJB6 SEPTIN11 NAPEPLD COPG1 SMU1 TRAPPC13 IAH1 ERO1A TOM1L2 FH FNDC7 ARPC4 PSMA5 PPID RAB9A KCNJ10 GCDH XRCC6 COMMD2 ATP11A HERC4 TSPAN15 GDI1 SDR39U1 ARL6 SNCA ADAM23 PHB2 PTGR2 ABHD4 RPS6KA1 PSMC1 GSTK1 COX4I1 RPS8 ITGB4 VPS26C LGALS1 ACO2 M6PR TMEM126A FAF2 ATP2B2 PFKM ATOX1 MACROH2A1 NDUFB9 NRP1 MYH11 RAB18 HDHD2 PRELP RARRES1 TPST1 GNPDA1 ALAD CLASP1 PARVA NAAA VCP CA8 EMILIN1 MCAM MPRIP TOMM70 VPS28 PON3 CTSA CYB5B EMC2 NCALD KLC1 DCTPP1 MRI1 SDHA KYAT3 B2M SLC20A2 PNPO PSMA3 NMRK1 SLC25A12 IFT20 SNRPD1 TUBA1B PRDX3 HSD17B10 HSPA6 DPYSL3 GTF2I BAX NDUFS8 RPL18A TPPP3 LARS1 RUVBL2 FAT1 ART3 GLS COTL1 DNAJA3 MPI MAPRE2 NTMT1 EEF1G HNRNPR YWHAE USP14 MAP2K1 NTPCR MRC1 PTK7 F13A1 MRPL19 PDXK HPGDS ITGA5 IKBIP PPP2R2B ALDH7A1 SPR STOM MAPK14 CTSC UBA52 UBE2L3 HSD17B11 PMM2 RPL30 SMUG1 NDE1 TKT COL1A2 GNPAT NPEPPS ASL BCAT2 PGAM1 ATP6AP2 DDB1 KNG1 CDC42BPB ATP5F1D PRRC1 CKM CD109 ALDOC ITIH4 KLC4 PTRHD1 RAB7A NUDT5 NQO2 TNC WARS1 MYL11 C1orf50 OAT ANK1 NME2 TBCD SLC12A6 PIGK CTSB LIPA PSMD2 MMP12 MYL9 SYNE2 LAMA5 CANX TSPAN14 RDX STIP1 GPD1 PTPRF HNRNPH3 BCS1L SGCE PRKACB RALA COPE UNC79 CCAR2 NUCLEOLIN SRPRA ABCC1 ANXA3 ABCA9 ANO6 ABHD12 SCLY NPL IDI1 NPC1 PFKL AOC3 NUMA1 TSPAN4 SERPINH1 CRABP1 PSMD11 CPTP APPL1 PON2 NAA25 PPP1R12A BDH1 CFI EPB41L2 APOC3 RAD23B GC TMEM109 PLCB3 EIF3F ITIH1 GNPNAT1 SPTA1 IRAG2 AIP RCN2 GYG1 OGT SPTAN1 TOM1 PLPP3 ABCB7 ABHD11 TBCB EPRS1 TXNDC5 MAPK1 CA5B MYO1B GMPPB CAB39L DHX15 CA14 QPCT SAR1B SURF4 TBXAS1 HDHD3 ELAVL3 CAPNS1 ACACA NDUFA10 ASPN ARPC5L FDXR PGGHG DUSP8 PHPT1 CAV1 RAB14 GATD1 EEF1B2 LYPLA1 FADD PYCR3 OXCT1 TPRG1L TKFC RUVBL1 BIN3 SFXN1 ACTR1A DTD1 HNMT CELF2 CRK CAPZB HNRNPA1 DNM1L TAGLN PGLS DMAC2L ARL1 TPPP BABAM2 NUDT21 SH3BGRL2 HDDC2 ACSL3 CRMP1 PSMB5 IPO9 STK38 TJP1 AGL HADHB CEND1 COPS7A ICAM2 POLR2I CYB561D2 PPP1CC S100A13 RPS3 SDF4 FKBP2 MYO5C PSMD12 HINT2 PDGFRB USP4 H1-2 BTF3L4 RAB1A ARHGAP1 USP7 ACAA2 TMOD1 AGO1 CD14 OSTC UACA OLA1 PSMD13 NDUFA8 CP PSMC4 CISD2 CTNND1 SUSD2 NAMPT COPS5 PYGB RPL6 LRRC1 PRKAR1A MIOX FAHD2A CDS2 CYRIB GSTM1 RAP2C LMF1 CHMP1A MIF ACSS1 SLC12A2 NUP188 TAPBP RPS7 SMC3 WARS2 TAX1BP3 CNOT9 CAPG FGGY LAMB2 PRKAG1 UQCRC1 GOLT1B BGN PLCG1 GNAQ MAOA H2AC21 CRYZ GSTO1 SFXN3 MTCH1 VAPA VDAC2 ME1 ACOT7 EEF1A2 SEC14L2 NEFL RPN1 NSDHL PTPN11 MAN2A2 PPP2CB FARSA SNX2 VSNL1 CUTC TIMM44 YWHAQ PNPLA6 ATP5F1B UBE4B MOSPD2 CALU LMNA DNPEP SLC12A7 RPTOR CYP51A1 DERL3 EZR LACTB2 GID8 TOMM34 HSD17B2 PGK1 CNN3 PNP RRBP1 CCT2 DBT CMTM6 LAMA4 MSH3 MRPL38 ATP5MK PRMT1 GIPC2 SEC22B STX6 PPM1B ACTN1 ATP5PO ANKH PGAM2 UQCRC2 GPC1 TOR1AIP1 FNDC3B PDK1 SLC25A1 CYB5R1 ACTN4 LAMC1 DPYSL2 DPP4 ITGB1 FLNC SKIC3 SEPTIN6 BCL2L1 IQGAP1 CSAD ADH5 AK3 PA2G4 RAB5C GDI2 RCN1 TGFBR3 PRDX2 ECHS1 TUFM NIPSNAP2 GNAI1 GMPR NDUFS3 HIBCH RPL14 VPS29 CCT4 HSDL2 ITGAM TPD52L1 TNXB GPX3 PLBD2 NKX2-2 ATP5F1C BPIFA1 CLU EEF2 NRBP1 CLIC4 SEPTIN9 LAMB1 LRBA RARRES2 MSN RPS28 TRPM4 NIPSNAP1 ANGPTL1 PLS3 NCLN STAT3 ABAT GPD2 TUBA4A PSMG1 DDX39B RPS14 PFN1 EPHX1 HSPG2 SH3BGRL3 CYB5A DENND3 CKAP4 NDUFV2 SPAG9 TANGO2 ADAM10 ANXA6 UAP1 NELFCD KPNA3 DLG1 ARHGAP31 ATP2B4 HPCAL1 PSMB1 ATIC NT5C ISYNA1 CMTM5 GIT2 COPA TENT2 MPC1 POLR2B ACTR1B TBC1D13 SPARC PSMC6 SLC25A18 GLUL HSP90B1 ABHD10 KIF13B DYNC1LI2 PTBP3 ABI1 RNH1 DDAH2 SULT4A1 CNTN1 ACOX1 BROX NDUFS1 FBN1 LVRN LGALS3BP NID2 SEC23IP SPCS2 SMAP2 RAB10 SLC16A1 PTPN23 EMC1 GSTA4 SYVN1 TALDO1 RPIA CNP GNAI3 APMAP ATP6V1B2 COPS7B GGACT CENPV CCT6A SLC25A22 NDUFV1 HS1BP3 PGPEP1 MTARC2 AQR SEC23A ATP6V1A FCSK MIMS1 GPLD1 PSIP1 BANF1 ERLIN2 SLC7A5 CORO1A NFU1 VBP1 LYPLAL1 RAB21 RPN2 GLTP MND1 GPX2 PRXL2A NDUFS2 RRM2B RAB24 ACO1 TLN1 PPP1R7 RHOG NUP160 C3 HMGCS1 ENPEP SCRN3 TSNAX ACADVL RAC1 PHB1 ENPP1 PCDHGA6 ADRM1 RAB35 MDH1 PSMB3 EPN3 ADPGK GNB2 APEX1 PSMC2 MACF1 RAB34 FLOT2 CS FCGRT DLEC1 CLYBL CFB RBM3 PC ABHD14B SDHB PPIB HACD3 AHSA1 SNRPB2 PSMB4 UBE2V2 GLO1 RAB6A YES1 NDRG1 VCL PNKP DAGLB COPS8 METTL26 HADHA FLOT1 RBBP9 FXR1 STXBP1 ACP6 PGD MAPRE3 CDK5 NDUFAF4 CROT PGP NUDCD2 MECR FGG ME2 MAVS ADGRE5 PFAS RAB11A OGN PLEC DCTN1 ASPH S100A4 G6PC3 HIGD1A TUBB4A SELENBP1 IQGAP2 RBBP7 MAN2C1 PCMT1 HEBP1 RPS9 ADPRH TPI1 AGPAT5 ACSS3 ARRB1 CA2 PDZD11 ELOVL2 DMD NT5C1B RCN3 HNRNPD NUP155 CDH13 SACM1L USP5 H2AZ1 PSMD1 DBN1 TUBB4B PPP6R3 HHATL CALB1 NSFL1C COBLL1 COL14A1 PPT1 ARF1 CAB39 KCNA1 SOAT1 ARHGDIA CTNNB1 NDUFA6 RO60 PADI2 HK1 HPX SUCLA2 ITGA6 ITGA7 AHCY PHOSPHO1 TMEM256 SOD3 KIF1B VPS13C AP1B1 ACTR10 GALM AKAP12 RFK LMNB1 GART COL11A2 PPM1F GAMT MCU COPB2 TMED10 CNDP2 NFASC NDUFA2 PPA2 CNN2 MBP EIF4H PSAT1 S100A11 F2 SCRN2 COASY CRIP2 SF3B3 PCBP1 ITGA3 MT-ATP8 FN3KRP C5 KRT19 CPPED1 HSP90AB1 OLFML3 TECTA CALB2 PRDX1 ACY1 SCN2A SORBS1 SCRN1 HSPA12B RPLP2 RAB5B HYI RPL3 TPR COX6B1 PLP2 SLC4A10 CCDC90B ZBTB4 MAP2K4 PCDH7 CEPT1 ACLY BAG6 HTATIP2 MAIP1 SLC25A3 CKB NDUFAF7 CDH2 ACOT13 SIGMAR1 NDUFS6 ATP5F1A FNTB CAND1 SNAP25 PLS1 ASS1 CTSD GNPDA2 RRAS CBR3 COPZ1 MTPN HRG LGI3 HIP1 NHEJ1 PTX3 NQO1 DCPS TGFB1I1 TXNL1 LMAN1 GNA11 YWHAH BKGD CDIPT UGP2 RAB4B SNTB1 CAPRIN1 ROCK1 FOLH1 LANCL2 PRUNE1 PPFIBP2 ABCE1 ASRGL1 DHRS1 FAM151B SEC24A IMMT LDHB DPYSL5 ATP1A2 PGM1 BORCS5 ATAD1 VPS4B FSCN1 HARS2 EHD3 PCYT2 RPS21 PARK7 CTTN GGT5 NUCB1 LANCL1 CFL2 BSG FUNDC2 VAT1 ISOC1 YARS1 PLXNB2 GDAP1 MGST3 FKBP3 RASA1 NAPA COLEC12 NINJ1 C1QBP VARS1 SNRPG ERP29 AFDN NUDT3 UBE2I CLIP1 SERPINA6 PSME2 SFN CASK PCCA CHAD NDUFB3 HNRNPA0 COL4A1 GRHPR AIMP2 TARS1 PAFAH1B3 FKBP11 NDRG4 STXBP6 BCAP31 RAB8A MVB12A PGM3 SLC1A3 PDK3 ATP1B3 SEC61A1 MESD NT5DC1 COL6A5 NMNAT1 ATP1B1 C11orf68 RPS10 PDIA6 AKR1E2 ARSB TUBB LRRC59 GMPPA MYH10 GPD1L PKM HNRNPAB NDUFA12 PTGES2 HARS1 ACSF2 STT3A RARS1 ZNF148 ANXA7 BAK1 PSMD14 TRAPPC3 SLC25A35 COX7A2L DLAT SLC1A5 LZIC RAB2A VTA1 GSR GPM6A DDOST NUTF2 COL6A2 DNM3 CAT SLC29A1 NDUFA9 MICU3 DUSP15 BIN1 ITGA2 EIF4A1 SPARCL1 NUBPL IMPA1 SRI CAPZA2 OGA OSGEP DES SKIC2 MRPS30 TSN KIF5B SLC44A1 NME1 RAB11B FBXO44 ATP5PD DNAJC13 TUBB2B FASN NUDCD1 SLC2A1 COL11A1 FNTA UQCRFS1 TPD52 RPL38 COX6C
